Paper: PMC9036134 (part 10 of 32)
Gene lists read by software from the paper's tables and supplementary files (Rummagene). Names were converted to human gene symbols, whatever the organism studied; row order is not kept.

Column: mmc6.xlsx-TableS5-Unnamed_33
Caption: with increased granularity. We performed MEGENA on the transcriptomic data corresponding to each sex (**Tables S5**)  Table S5. Female ferrets: MEGENA network module composition, related to Figure 4
Genes (72): ABL1, ACSL6, ADAMTS10, ADGRG1, AFAP1L2, AGFG2, AICDA, ALOX15, AMOT, CDC45, CDON, CFAP54, CLDND2, CLNK, CLSTN3, CUX2, CWH43, DKKL1, DNAH3, DOK4, DRC1, DSE, DUSP2, ENGASE, EOMES, FASLG, FXYD2, GFI1, GNLY, GZMB, GZMH, GZMK, HSPG2, HTRA1, IL2RB, KCNMA1, KLRD1, MEIOC, MFGE8, MYCN, NCR1, NCR3, NKG7, NOS2, NYAP1, PRDM16, PRF1, PTGDR, PTPN4, QPCTL, RAB19, RAPGEF3, RARRES1, SAMD3, SCN4B, SERPINB9, SFTPB, SIGLECL1, SLAMF7, SPNS2, SPRY2, SYTL2, TACR1, TBKBP1, TBX21, THSD7B, TIGIT, TRH, TSNARE1, TUBB, VWA8, WHAMM

Column: mmc6.xlsx-TableS5-Unnamed_34
Caption: with increased granularity. We performed MEGENA on the transcriptomic data corresponding to each sex (**Tables S5**)  Table S5. Female ferrets: MEGENA network module composition, related to Figure 4
Genes (143): ADAMTS6, ADNP, ALCAM, ALDH7A1, ARHGAP32, ARMC2, ARPP21, ATP8A1, BCL7A, BLNK, BMS1, BRF2, C1orf54, C2orf42, CALML6, CARMIL3, CD72, CD79A, CDK18, CECR2, CELSR1, CHMP7, COL6A3, COXFA4L2, CPNE8, CPSF7, CPT1C, CSTF2, CTR9, DDX21, DENND5B, DISC1, DKK1, DNA2, DNAL1, DPH1, DUSP26, EAF2, ECE2, ELL3, ESCO2, FAABTP, FCRLA, FGD2, FGFR1, FRMD6, FYN, FYRD1, G3BP1, GAB1, GJA1, HEMK2, HEXIM1, HTR3B, IRAG2, KANK1, KCNH2, KCNQ5, KCTD1, KCTD15, KIF27, KLHL27, LAMP3, LHX3, LIMD1, LMO4, LPCAT1, LRP6, LTBP1, MAP2K1, METTL4, MGAT4A, MPZ, MRGPRF, MRPL52, MS4A1, MS4A10, MTCL2, MYB, NECAB2, NEU1, NIBAN3, NOLC1, NSUN4, NTSR1, OTOG, OVCA2, PALD1, PAN2, PBK, PDE7B, PDRG1, PHLDB1, PLAC8, PLEKHA2, POLR3D, PPP2R3A, PRMT5, PROB1, PRPF38A, PTPMT1, PTPRK, PTPRM, PWWP2A, PXDN, RAG1, RAG2, RAPGEF5, RAPGEFL1, RCC1, RDH13, RITA1, RPRD1B, RUNX1T1, S100A13, SDC4, SEMA4C, SETD2, SETD4, SH2D6, SLC22A3, SOX5, STARD8, SULF2, SUPT3H, TCTA, TJP3, TMEM255B, TNFRSF13C, TNFRSF21, TP53I11, TP53I3, TREH, TRIM45, USP2, ZBTB10, ZNF280B, ZNF281, ZNF318, ZNF473, ZNF70, ZSWIM1, ZSWIM3

Column: mmc6.xlsx-TableS5-Unnamed_35
Caption: with increased granularity. We performed MEGENA on the transcriptomic data corresponding to each sex (**Tables S5**)  Table S5. Female ferrets: MEGENA network module composition, related to Figure 4
Genes (90): ABCB8, ADAM11, AKAP14, AKAP19, AKAP5, ANKRD65, AP4M1, APCDD1, ARHGEF19, ASB7, ASPG, C1orf159, C3AR1, CD34, CDCA5, CHAC1, COL15A1, CRLF1, CRTC1, DMPK, DNMBP, FANCM, FARP1, FLYWCH1, GDF9, GOT1L1, GPR52, GPRASP3, HACE1, HCRTR1, HOMEZ, HPS4, INHBB, LECT2, LEMD3, LIPF, MANEAL, MAP10, MAP6D1, MBNL3, MDGA1, MEAF6, MIGA2, MLNR, NCDN, NOC4L, PCDHGA6, PDZD9, PEAR1, PEX11G, PGBD5, PLEKHA4, PNMA6A, PRKCG, RIN1, RNF150, RNMT, SBK1, SCN2B, SLC23A2, SLC25A41, SLC4A9, SLC5A2, SMURF1, SMYD4, SNAP47, SSTR4, SYNE4, SYNGAP1, TBC1D19, THAP10, TMEM220, TMEM278, TMEM54, TNIP2, TP53TG5, TRIB3, TSPEAR, TTC28, TTLL4, TYRO3, VWA1, WDR64, WWOX, ZFTA, ZMYND12, ZNF365, ZNF385C, ZNF554, ZSCAN16

Column: mmc6.xlsx-TableS5-Unnamed_36
Caption: with increased granularity. We performed MEGENA on the transcriptomic data corresponding to each sex (**Tables S5**)  Table S5. Female ferrets: MEGENA network module composition, related to Figure 4
Genes (293): A1BG, ABCA1, ACAD10, ACOD1, ACTR10, ADRA1B, AFG3L2, AGPAT2, AIRIM, AJUBA, ALKBH3, ALKBH8, AMMECR1L, ANKRD11, APBB1IP, ARRDC4, ARRDC5, ASRGL1, ATF2, ATF6, ATG2A, ATIC, ATP6V0A1, ATXN1, BCL6, BMPR1B, BRD7, BRSK1, BST1, C10orf90, CAPS, CCDC51, CCDC62, CCK, CCRL2, CD274, CDKN1A, CDR2L, CEP63, CERT1, CHST11, CHST13, CISD3, CLCN2, CLEC2A, CLN5, COMMD4, COPB1, COQ10A, CPAMD8, CPEB4, CREM, CSF2RB, CSF3R, CYLD, CYP11A1, CYP4F22, DCTN4, DCUN1D2, DENND5A, DHODH, EAF1, EBP, ECHS1, ELL, ELL2, EOGT, ERI3, ESD, EWSR1, FAM193A, FAM199X, FDXACB1, FEM1C, FGD4, FGFR3, FHAD1, FOSL2, FRMD4A, FUCA1, GAS7, GCNT2, GEMIN6, GNL2, GNPTG, GPATCH2L, GPR107, GULP1, GZF1, HADH, HAPSTR1, HARS1, HBP1, HERC3, HMGCR, IFNAR1, IFNAR2, IFT43, IGF1R, IL1RAP, IL1RN, IQGAP1, IQSEC1, IQSEC2, KATNAL1, KCNJ2, KCNS3, KDM3A, KIAA0232, KIAA1191, KIF1B, KIF24, KIFBP, KRABD2, KRT8, LASP1, LBR, LCP2, LEO1, LIMK2, LITAF, LONRF3, LRRFIP1, LTA, LY6G6C, LYRM4, MAGED2, MAML1, MAPK1, MAPKAPK5, MARCHF8, MAST3, MBD6, MCU, MED17, MEFV, MEGF9, METAP1, METTL13, MICALL1, MILR1, MINDY3, MOCOS, MRPL21, MRPL55, MTF1, MXD1, MYADM, MYO9B, NADK, NAGA, NASP, NBEAL2, NEK1, NIT1, NLRP12, NOL11, NOTCH2, NPRL2, NTAQ1, NUDT19, NUMB, NUP98, OPA1, PAAF1, PABPC1L, PANK3, PAXX, PDCD6IP, PDZD2, PELI2, PGS1, PHACTR2, PICK1, PIK3R5, PJA1, PLCB1, PLCD1, PLEKHG6, PLSCR4, PNPLA8, PPM1J, PPM1N, PPP1R3B, PPP2R5C, PPP4R1, PRDM1, PRR3, PSEN1, PSPH, PTK7, PTPN1, PTPRT, R3HCC1, RAC1, RAC3, RAP1GAP2, RARA, RBM17, RBM33, RBMS2, RFXANK, RFXAP, RHEBL1, RNF24, ROCK2, RPL7L1, RRAGA, RSPRY1, RUNX2, SAMD1, SEC14L1, SEC23IP, SEC24D, SEL1L, SEMA7A, SEPTIN10, SEPTIN3, SERINC2, SGMS2, SHC2, SHOC2, SIPA1L1, SLAMF9, SLC26A8, SLC2A1, SLC6A6, SMAP2, SMCR8, SNX19, SNX27, SNX8, SORBS3, SORL1, SOS1, SP2, SPATS2L, SPPL3, SSH2, STK10, STK40, SVEP1, SWT1, TAOK2, TASP1, TBCC, TBL2, TBPL1, TDP1, TGOLN2, THOC5, TIAM2, TIMM17B, TLR8, TM2D3, TMEM106A, TMEM154, TOE1, TOP3A, TRAF6, TRAPPC6A, TREM2, TRIM14, TSR3, TUFT1, TUT7, UBOX5, UBQLN1, UBR3, USP10, VPS36, WBP2NL, WDFY3, WDR12, WRAP73, WWTR1, XPO6, XRCC2, YIPF2, YRDC, YTHDF3, YY1, ZBTB14, ZBTB16, ZC2HC1C, ZC3H12C, ZC3HC1, ZNF217, ZNF274, ZNF48, ZNF613, ZNF622, ZSWIM6

Column: mmc6.xlsx-TableS5-Unnamed_37
Caption: with increased granularity. We performed MEGENA on the transcriptomic data corresponding to each sex (**Tables S5**)  Table S5. Female ferrets: MEGENA network module composition, related to Figure 4
Genes (508): AACS, ABCB7, ACOT12, ACP1, ACP3, ACP5, ACSS1, ACSS2, ACTB, ACTR1B, ADCY10, ADD1, ADGRE1, AKR1B1, AKTIP, AMPD2, ANAPC4, ANXA1, ANXA11, ANXA4, ANXA5, AP1M1, AP1S3, AP3D1, API5, APLNR, APOBR, APPL2, ARAP1, ARFGAP3, ARHGAP9, ARRDC2, ASAH1, ATG12, ATL2, ATOSB, ATP1A1, ATP6AP1, ATP6V0C, ATP6V1B2, ATPAF1, AUH, AVL9, BAIAP2, BBS10, BBS4, BCL2L15, BIN3, BPNT1, BTBD10, BTNL9, C11orf24, C19orf38, C1RL, C1orf35, C20orf96, C5AR1, C5orf63, CACNA2D4, CAMTA1, CAND1, CANT1, CAP1, CAT, CATSPERD, CBX5, CCDC146, CCDC150, CCDC32, CCDC34, CCR1, CD82, CDC23, CDC40, CDC7, CDH24, CDKL2, CEACAM18, CEP57, CEP89, CHFR, CHI3L1, CHPT1, CIB2, CIP2A, CLDN1, CLEC5A, CMTM6, CMTM7, COG6, COMT, CPSF4, CSE1L, CSF2RA, CSRNP2, CST7, CSTPP1, CWF19L2, CXCR2, CYB5D1, CYP51A1, DBNL, DCTN5, DDAH2, DDX1, DDX20, DDX25, DFFA, DGAT1, DGAT2, DHRSX, DHX29, DIAPH1, DNAI4, DNAJB5, DNAJC28, DNAJC3, DNAL4, DNHD1, DOK1, DPAGT1, DPCD, DPF2, DPYD, DRD5, DTX2, DUS2, DUS4L, DYSF, EFCAB11, EHHADH, EIF2B3, ELP2, EPHA2, ERI1, ETF1, ETS2, EXO5, FAM110B, FAM20C, FAM76A, FBN3, FBXO28, FCHSD1, FGF9, FGGY, FGR, FHL3, FKBP7, FNIP1, FSAF1, FSTL3, FXYD4, GAK, GALM, GALNT10, GDPD1, GET1, GK5, GLIPR2, GLO1, GMEB2, GMIP, GNAI2, GNAI3, GNB2, GPR155, GPR35, GPR84, GRAMD1A, GRAMD1C, GRB10, GRK2, GRK4, GRN, GSS, GSTCD, GUCD1, HAUS3, HCK, HDAC4, HDAC5, HDAC8, HEATR3, HIRIP3, HK3, HMGB2, HMGN4, HNRNPH2, HSPA2, HSPA9, HTATIP2, IARS1, IDH2, IDNK, IFNGR2, IL15, IL15RA, IL17RA, IL17RC, IL1A, IL9R, INPPL1, INSYN1, INTS14, INTU, ISM2, ITGA8, ITGB2, ITM2C, ITPK1, KCNQ1, KHDC4, KIAA0930, KIF20A, KIF3B, KLHL15, LAMTOR2, LCA5, LCP1, LDLRAD3, LFNG, LMNB1, LPCAT2, LPIN2, LRRC27, LRRCC1, LRTM3, LTF, LYRM7, MAP2K2, MAP3K3, MAPK3, MARCHF6, MASP2, MAST2, MBD5, MBIP, MBP, MCAM, METTL16, MGST1, MISP, MKNK1, MKRN2, MLF1, MMACHC, MPHOSPH9, MRPL40, MRPL58, MRS2, MSL1, MTERF3, MTIF2, MTIF3, MTMR14, MTMR3, MTRF1, MVP, MYH9, MYL4, MYO1E, MYO1F, NAALADL1, NAE1, NAPB, NCF1, NCOR1, NDRG1, NEDD9, NEO1, NEU3, NFAM1, NFE2, NFIA, NHERF2, NINJ1, NIT2, NKIRAS2, NOL7, NOL8, NPLOC4, NR1H2, NUDT3, NUDT8, NUP160, NXN, OBI1, OMG, ORAI3, ORC3, OS9, OSBPL2, OSBPL6, OTULIN, PACSIN2, PAICS, PARP2, PCBP3, PDE4A, PDIK1L, PDLIM2, PDLIM4, PDP1, PER1, PFKP, PHAX, PHLDB3, PIK3C3, PLEKHO1, PNP, PODNL1, POFUT3, POLR1B, POLR1H, POLR2B, POLR3F, POU2F3, PPME1, PPP1R9B, PPP3CC, PPP4C, PREX1, PRKAB1, PRKAB2, PRKAG1, PRMT9, PRPF4, PRPSAP2, PRSS36, PSIP1, PSMC1, PSPC1, PSTPIP2, PTAFR, PTCHD4, PTGER4, PTPRN2, PUS3, PXMP4, PXN, PXYLP1, QRICH2, QSER1, RAB11FIP1, RAB39A, RAB3D, RALA, RALBP1, RARG, RARS2, RASGRP4, RBM46, RCC1L, RETREG1, RFC2, RHBDD2, RHOG, RIOK1, RMND1, RNASE6, RNH1, RP2, RPS6KA1, RRP15, RTCA, RWDD2B, S100A4, S100A8, S100A9, SAG, SAMD4B, SAMSN1, SAXO6, SCAMP1, SCAPER, SCD5, SCN1B, SCN9A, SCNM1, SCO1, SCRN3, SEH1L, SEL1L3, SELENBP1, SELP, SEPSECS, SERPINB10, SERPING1, SERTAD3, SETMAR, SGCB, SGPL1, SIKE1, SKA3, SLC12A9, SLC16A4, SLC18B1, SLC19A3, SLC25A11, SLC26A11, SLC2A6, SLC30A5, SLC35E3, SLC35H1, SLC3A2, SLC46A1, SLC6A3, SLC9A6, SLITRK2, SMC4, SMC6, SNAPC1, SNIP1, SNRNP35, SNX18, SPATA7, SPTLC2, SRSF12, ST3GAL2, STAG1, STAT5B, STAT6, STOX1, STRC, SVIL, SYNGR2, TADA2A, TAF15, TARS1, TBC1D14, TBCK, TCHP, TDG, TECPR2, TFB2M, TFPT, THAP12, THY1, TIMMDC1, TLR4, TMCO4, TMEM161B, TMEM170B, TMEM183A, TMEM26, TMEM51, TMEM70, TMEM92, TNFRSF1B, TOGARAM1, TOPBP1, TPM1, TRIOBP, TRPM2, TRUB1, TSEN34, TSLIG3B, TSLIG3C, TSPAN14, TSPAN3, TSPAN8, TSTD1, TTYH3, TXLNG, UBA5, UBAP1, UBQLN4, UNC13B, UNC5A, UNK, UPP1, USHBP1, USPL1, UTP20, UTP23, UTP6, VASP, VAV1, VEZT, VPS9D1, VRK3, VSIR, WASL, WDR1, WDR3, WDR35, WDR43, WDR75, WDR89, WNT4, XDH, XG, XKR8, YEATS4, ZBBX, ZFP2, ZGRF1, ZMAT5, ZNF134, ZNF235, ZNF366, ZNF41, ZNF576, ZNF658, ZNF829, ZNF839, ZNHIT6

Column: mmc6.xlsx-TableS5-Unnamed_38
Caption: with increased granularity. We performed MEGENA on the transcriptomic data corresponding to each sex (**Tables S5**)  Table S5. Female ferrets: MEGENA network module composition, related to Figure 4
Genes (166): ADORA2A, AEBP1, AFG1L, AKAP3, AKIRIN1, APMAP, ARHGAP42, ARID3A, ATE1, BASP1, BCL2A1, BUB3, C2orf69, CARD19, CDIPT, CEBPB, CEP57L1, CHRM3, CIC, CLDN25, CLN8, COPS7B, COTL1, CYBA, DARS2, DDHD2, DHX34, DIABLO, DNAH10, DNAH17, DNAJC5, DROSHA, EFHD2, EHBP1L1, EPRS1, EPS8L1, ERLIN1, FGFRL1, FURIN, FUT8, G0S2, GGN, GLOD4, GNA15, GPRIN1, GREB1L, GSAP, HACD3, HEMK1, HM13, HS3ST6, IFT54, INTS10, IPO5, IPO9, JUN, KDM1A, KDM6B, KIAA0586, KLHL9, KNOP1, LMNTD2, LPCAT3, LRRC75B, MAFB, MBOAT7, METRNL, MIS12, MMP25, MRM3, MTERF4, MTNAP1, MUC6, NAA25, NDRG3, NEK4, NFIL3, NFXL1, NOAZFP, NOPCHAP1, NUP58, P2RY2, PALM, PDE4DIP, PDS5A, PEAK3, PEX26, PHACTR4, PKN2, PLCD3, PLEKHH3, PLIN3, PMPCB, PNPLA4, PPIL6, PPP1R21, PRDM4, PRKX, PTTG1IP, PUM1, RAB20, RAE1, RCAN1, REV1, RHOQ, RIBC2, RNF135, RP9, RXRA, SEMA4A, SEMA4B, SEPTIN9, SH2B2, SIRT5, SIRT6, SKIC8, SKP2, SLC16A3, SLC25A13, SLC39A6, SOCS3, SOWAHD, SPI1, SPIDR, ST6GALNAC4, STXBP6, SUPT16H, SYK, SYT11, TANGO6, TBL1X, TCIRG1, TIMP2, TLR3, TMEM11, TMEM127, TMEM237, TMEM52B, TNRC18, TRADD, TRIM8, TRIP4, TSEN2, TSPO, UBTD1, UCN, ULK1, UNC119, UNC93B1, USP37, USP39, VIPR1, VPS37C, WDR20, XPNPEP3, XPO4, ZBTB7B, ZC3H14, ZFP1, ZFP30, ZKSCAN4, ZNF397, ZNF45, ZNF467, ZNF516, ZNF577

Column: mmc6.xlsx-TableS5-Unnamed_39
Caption: with increased granularity. We performed MEGENA on the transcriptomic data corresponding to each sex (**Tables S5**)  Table S5. Female ferrets: MEGENA network module composition, related to Figure 4
Genes (99): ACSL3, ADIPOR1, ANGEL1, AP2B1, AQP9, ARG2, BCDIN3D, BUD31, C6orf136, CABCOCO1, CBR4, CCNJL, CCPG1, CENPW, CERS2, CKB, COG7, CPNE2, CREBL2, CYTIP, DAZAP2, DDA1, DNAJC6, DUSP1, DXO, EFCAB14, EIF1, EIF3A, ENOX2, ERGIC1, FAM219A, FAM47E-STBD1, FAM78B, GADD45A, GPR153, GRINA, IGF2BP2, IL18, IL18R1, IL18RAP, IL36G, INPP5B, INSL6, KBTBD12, KIRREL1, KLHL2, LDAF1, LIN52, LPIN1, LRRK2, LRRN2, MFAP3L, MMP27, MRPS25, MYCT1, NR2E1, ORAI2, OSCAR, P2RY13, PAQR7, PDE3A, PDK3, PLD1, PM20D1, PRKAG2, PROK2, PSD3, PSME4, RAB2A, RASSF3, RB1, RCBTB2, RDH10, RMDN3, RSL1D1, RUFY4, S100A2, SGMS1, SHROOM3, SOD2, SPEG, SRI, STEAP4, STK38L, TAF3, TFCP2, THEM4, TIMM21, TMEM119, TMEM218, TMEM44, TMEM79, TOM1L1, UBE2H, UBIAD1, WDCP, WDR26, ZCWPW1, ZNF362

Column: mmc6.xlsx-TableS5-Unnamed_40
Caption: with increased granularity. We performed MEGENA on the transcriptomic data corresponding to each sex (**Tables S5**)  Table S5. Female ferrets: MEGENA network module composition, related to Figure 4
Genes (40): ANAPC15, AS3MT, BAX, CHMP2A, CIB1, CLASP1, CLIC1, DDHD1, DNAJC12, DNTTIP1, ERLIN2, GMFG, HEATR1, HEATR6, LAMTOR4, LST1, MIB1, MYL12B, PRDX5, PRELID1, PTPDC1, RAPH1, RIC8B, RTF2, SH3BGRL3, SNF8, STARD4, STRADA, SUSD3, TADA1, TAX1BP1, THOC7, TMEM165, TSPAN31, TYROBP, UBXN11, YEATS2, ZFP64, ZFYVE26, ZNF827

Column: mmc6.xlsx-TableS5-Unnamed_41
Caption: with increased granularity. We performed MEGENA on the transcriptomic data corresponding to each sex (**Tables S5**)  Table S5. Female ferrets: MEGENA network module composition, related to Figure 4
Genes (126): ABCA13, ABCC10, ABHD5, ACAA2, ADA, AHNAK, AIMP2, AK3, ALG3, ALOX5, ALOX5AP, ANKRD34C, ANO10, ATP10B, ATP9A, ATRN, AVEN, BDH1, BMX, BOC, C15orf61, C1orf50, C3, CAMP, CCL24, CCR9, CD177, CDC37L1, CEBPE, CENPI, CFAP74, CHIT1, CKAP4, COX11, CP, CPLANE1, CPNE3, CSTA, CTDSPL, CTNND1, CTSG, CTTNBP2, CUEDC1, DACH1, DHDDS, DIP2A, DMRTC2, DNAJC4, DNM2, ENPP2, EPX, ERG, FAAP24, FLOT2, GAR1, GFOD2, GPI, GPN3, GPR108, GPR137C, GYS1, KIF13B, KLF5, KLHL13, LIPG, LONP2, LRIG1, LYPD4, MEAK7, MMP8, MMP9, MPO, MYH10, MYO18A, MYO5A, NCF4, NDST3, NDUFS2, NHSL2, NIN, NPC1, NUP43, NUP93, OMA1, PADI4, PAM, PFKFB4, PGCKA1, PGLYRP1, PGM2, PHACTR3, PIGV, PNKP, PPARG, PRG2, PROM2, PTGFRN, PYGL, QPCT, RETREG2, RFLNB, RGS13, ROGDI, RRH, S100A12, SDR42E1, SEPTIN5, SERPINB1, SLC16A14, SLC22A13, SLC39A11, SPR, TESK2, TLR5, TMEM255A, TMEM45B, TNS2, TP53INP2, TPMT, TPPP3, TPRA1, TRMT10C, TSNAXIP1, VAT1, VPS37B, VPS53

Column: mmc6.xlsx-TableS5-Unnamed_42
Caption: with increased granularity. We performed MEGENA on the transcriptomic data corresponding to each sex (**Tables S5**)  Table S5. Female ferrets: MEGENA network module composition, related to Figure 4
Genes (19): CARD10, CDH2, CPA3, CREB3L1, ENPP3, FCER1A, GATA2, GPR82, GTF2H1, HPGD, MME, MMP1, MS4A2, PAPSS2, PLAU, SLC18A2, SLC30A2, UBE2I, ZNF521

Column: mmc6.xlsx-TableS5-Unnamed_43
Caption: with increased granularity. We performed MEGENA on the transcriptomic data corresponding to each sex (**Tables S5**)  Table S5. Female ferrets: MEGENA network module composition, related to Figure 4
Genes (111): ABTB3, ADGRE3, AIRE, ALS2CL, ANTXR2, ARSG, ASPH, B3GALT2, B4GALNT2, B4GALT1, BCAR1, BIN2, C7orf57, CAPN1, CCDC190, CCT5, CD300LB, CENPP, CHPF2, CREB3L4, CRISPLD2, CXCR4, DCAKD, DDIT4, DEF8, DPP7, EEPD1, EPHA1, FAM20A, FBXW2, FCSK, FNDC3B, FXN, FXYD5, GGT5, GRK6, HSPA4L, IFNGR1, IKBKB, IL1B, ITGAD, KAZN, KCNC4, KCNJ15, KIAA0513, KLF10, KLF11, LAMB1, LYSMD1, MAGEF1, MAP9, MAPK13, MAT2A, MOGAT1, MPZL3, MRPL19, MRPS31, MTREX, NAF1, NET1, NOTCH4, NRAP, NRBP2, NTNG2, OAZ2, OTOF, PALLD, PDE9A, PDK2, PKN3, PLAUR, PPP1R15A, PRICKLE3, PTBP1, RAB24, RABGEF1, RAPGEF2, RELL2, RNF13, RNF141, RNF149, RNF212, RUVBL1, SBSN, SERPINA1, SLC8B1, SLCO3A1, SPATA2, ST3GAL4, ST3GAL6, STRA8, STX4, SYNCRIP, TBC1D8, TBXAS1, TMEM86A, TPCN2, TREM1, TRPT1, TSLIG3A, TTC16, TTC3, TVP23B, UNC13D, VPS26B, VSTM1, ZBED8, ZDHHC18, ZNF333, ZNF414, ZZZ3

Column: mmc6.xlsx-TableS5-Unnamed_44
Caption: with increased granularity. We performed MEGENA on the transcriptomic data corresponding to each sex (**Tables S5**)  Table S5. Female ferrets: MEGENA network module composition, related to Figure 4
Genes (92): AGGF1, AKAP11, ALKBH4, AP1S1, ARHGAP5, ATR, BRMS1L, CAPRIN2, CASD1, CCDC73, CDC27, CEP290, CEP295, CHIC1, CIAPIN1, CLOCK, CORO1B, CYB5R3, DDOST, DHX15, DHX36, DMTF1, DNAH9, EMC8, GGA1, GPR137, GPS1, H2AZ2, HDGF, HEXIM2, INTS2, ITGB1BP2, LATS1, LCORL, LINS1, LRR1, LRRC40, MAPK8, MDH2, MED9, MLF2, MTCH1, MVB12A, MYOT, NEDD1, NIPAL3, ODF2L, PGLS, PIAS2, PRP4K, PSMD2, RAD17, RAD51C, RESF1, RNF121, RO60, RPS6KB1, SCAI, SDR39U1, SENP5, SETD7, SFPQ, SHPRH, SIRT1, SIX5, SLC25A36, SLC35A1, SLC35E4, SMAD5, SOCS4, SPDL1, SSR2, TAF2, TCAIM, TEFM, TMEM101, TMTC3, TUT4, U2SURP, USP1, WDR47, YTHDC2, ZBTB41, ZDHHC17, ZNF148, ZNF451, ZNF484, ZNF518A, ZNF638, ZNF644, ZNF699, ZNF81

Column: mmc6.xlsx-TableS5-Unnamed_45
Caption: with increased granularity. We performed MEGENA on the transcriptomic data corresponding to each sex (**Tables S5**)  Table S5. Female ferrets: MEGENA network module composition, related to Figure 4
Genes (65): ARMC1, ATG16L2, ATPSCKMT, BCLAF3, CACYBP, CCDC117, CLCN1, CZIB, DLL1, DYNLL2, E2F5, EIF4A2, EIF4G2, EIF5, EPC1, EPHB3, EPHX1, F10, FAM13B, FKBP4, FLNC, HMGXB4, HNRNPA3, HNRNPD, HSP90AB1, HSPE1, IFI6, ITGA7, KCNIP2, KCTD17, KCTD18, KLHDC4, LKAAEAR1, LSM1, MED8, MINK1, NRIP1, PFDN6, PGGHG, PGLYRP2, PGM5, PHKA2, POLD3, PPID, PREP, PRKAR2A, RAB23, RHOB, SAMD13, SHKBP1, SLC6A17, ST13, STIP1, SULF1, TAF7, TCP1, TGM5, TMEM63A, TNFRSF12A, UBE2D3, WBP4, XTBD1, YWHAB, ZMIZ1, ZNF674

Column: mmc6.xlsx-TableS5-Unnamed_46
Caption: with increased granularity. We performed MEGENA on the transcriptomic data corresponding to each sex (**Tables S5**)  Table S5. Female ferrets: MEGENA network module composition, related to Figure 4
Genes (20): ADAMTSL4, AKAP1, APOL6, AUP1, CCNL2, CRYGS, DDX39B, FANCA, LTAP1, NAT10, NXF1, OFD1, OXNAD1, PIGG, PLEKHG4, PNLDC1, REC8, SLC25A38, SLC3A1, SLFNL1

Column: mmc6.xlsx-TableS5-Unnamed_47
Caption: with increased granularity. We performed MEGENA on the transcriptomic data corresponding to each sex (**Tables S5**)  Table S5. Female ferrets: MEGENA network module composition, related to Figure 4
Genes (27): ADGRA3, ANKDD1A, ARHGAP22, ATP2B4, BHLHA15, C9orf85, CEMIP, COG2, CREB3L2, DDX11, ERN1, FAM111A, H6PD, HPS5, IGF2R, INPP4A, IREB2, MFN2, MRPS6, NEB, NEK6, POR, RAB4A, SGTA, SH3BP4, TRPC4AP, UBN1

Column: mmc6.xlsx-TableS5-Unnamed_48
Caption: with increased granularity. We performed MEGENA on the transcriptomic data corresponding to each sex (**Tables S5**)  Table S5. Female ferrets: MEGENA network module composition, related to Figure 4
Genes (668): AAK1, AAMDC, ABRACL, ACADVL, ACAT1, ACAT2, ACBD6, ACIN1, ACTR6, ACVR2A, ADAM17, AFF4, AGA, AGO4, AHSA1, AIMP1, AKAP10, AKAP13, AKIP1, AKR1A1, ALDOC, ALG2, ALG5, AMHR2, ANAPC16, ANKRD27, ANKRD34A, ANKRD45, ANP32B, APEX1, APIP, APLF, ARHGEF7, ARID1A, ARIH1, ARL4D, ARL6IP4, ARMC10, ARNT, ASXL2, ATF7, ATG7, ATP10D, ATP5F1A, ATP5MC3, ATP6V1G3, ATXN1L, ATXN2, ATXN7L1, ATXN7L3, B4GALT5, BAZ2A, BCAP29, BCKDHB, BCL7B, BCL7C, BCLAF1, BEX3, BICRAL, BMPR2, BNIP3, BOD1L1, BOLA3, BRAP, BRD4, BTBD7, BTBD8, BTF3L4, BTG1, BUD23, C17orf58, C18orf21, C19orf44, C6orf120, CABLES2, CACNA1B, CAMLG, CATSPER3, CBL, CBLL1, CBX1, CBX3, CCDC106, CCDC15, CCDC17, CCDC22, CCDC27, CCNT1, CCT2, CCT4, CCT8, CDK12, CDK6, CENPB, CENPM, CEP104, CETN3, CFAP36, CFDP1, CHCHD6, CISD1, CLCN5, CNOT1, CNOT6, CNOT6L, COMMD10, COMMD2, COMMD5, COPS4, COPS5, COQ5, COQ7, CPSF6, CPT1B, CRAMP1, CREB1, CREBBP, CRELD1, CRYL1, CSTF3, CUTC, CWC27, CYP2J2, CYP7A1, CYREN, DARS1, DBT, DCAF7, DCP2, DCPS, DCTN3, DCTPP1, DCUN1D4, DDX10, DDX17, DDX28, DDX54, DDX6, DECR2, DENND2A, DENR, DERA, DGUOK, DIP2B, DIPK1A, DIPK1B, DLC1, DLD, DNAJC19, DNAJC21, DNAJC24, DNAJC8, DOLPP1, DPY19L3, DPY30, DRAP1, DRG2, DSC1, DTD1, DTWD1, DTYMK, DVL3, DYNC1I2, EBNA1BP2, EEF1B2, EEF1G, EHD2, EID2B, EIF2A, EIF2S1, EIF3D, EIF3E, EIF3H, EIF3I, EIF3L, EIF3M, EIF4A1, EIF4B, EIF4EBP2, EIF4H, ELK4, ELOA, ELP4, EMC9, EMD, EMP3, EMSY, ENOSF1, EP300, EPB41L5, EPG5, ERBIN, ERC1, ETFB, EVA1B, EXOSC7, EXOSC9, EXTL3, FABP4, FAM168B, FAM76B, FASTKD4, FBXO10, FERMT1, FH, FNBP1, FRYL, FYCO1, G6PC3, GABPB2, GARRE1, GCNT7, GET3, GFM1, GFUS, GGA3, GJD4, GLRX3, GPATCH8, GRHPR, GRPR, GSK3A, GSTO1, GTF2E1, GTF2H5, GTPBP2, HARS2, HDDC3, HELZ, HIBADH, HINT2, HIVEP1, HMGB1, HSCB, HSD17B6, HSPA14, HSPA4, HYPK, IAH1, IFT22, ILF2, ILKAP, ING1, INO80D, IPMK, IRF8, ITPA, JAGN1, KANSL3, KAT6A, KATNA1, KDELR3, KDM2A, KDM5A, KDM5C, KDM7A, KGD4, KIN, KIZ, KLF12, KLHDC10, KLHL7, KMT2E, KMT5B, KPNA6, KRT10, KRTCAP2, KSR1, LARP1, LBHD1, LCMT1, LCOR, LCTL, LDHB, LIN54, LLPH, LMAN2L, LPGAT1, LPP, LRRC24, LRRC43, LRRC63, LRRN4, LRWD1, LSM2, LSM4, LSM5, LSM8, LYPLAL1, M1AP, MAGOH, MAP3K2, MAP3K9, MAP4, MAPK1IP1L, MARF1, MARK2, MAU2, MCUB, MDH1, MED10, MED12, MED13, MED13L, MED14, MED18, MED19, MED21, METAP2, METTL22, MFSD8, MIA3, MICOS13, MIX23, MLX, MOAP1, MORF4L2, MPI, MRM1, MRM2, MRPL11, MRPL13, MRPL16, MRPL22, MRPL27, MRPL28, MRPL3, MRPL34, MRPL35, MRPL37, MRPL43, MRPL44, MRPL45, MRPL47, MRPL50, MRPL9, MRPS14, MRPS16, MRPS23, MRPS27, MRPS7, MRRF, MSL2, MTFR1L, MTX2, MYOM2, NAA10, NAA20, NAA50, NANS, NARS1, NCOA6, NDUFA10, NDUFA5, NDUFAB1, NDUFC1, NDUFS6, NDUFV1, NELFE, NF1, NGDN, NIPAL4, NIPSNAP1, NLN, NME1, NME6, NMRK1, NOP53, NPM1, NPM3, NR2C2, NSMCE1, NT5DC3, NUBPL, NUDCD2, NUDT15, NUFIP2, NUP210L, NUP54, NUTF2, OGA, OGFRL1, OLA1, OXLD1, PADI6, PAG1, PANK1, PANK2, PARK7, PATL1, PATL2, PBRM1, PBX3, PCBD1, PCCA, PCCB, PCF11, PCGF1, PCIF1, PCK2, PCYT2, PDCD2, PDCL3, PDE6D, PDHB, PDPK1, PEX7, PFDN4, PGAM2, PHB1, PHB2, PHC3, PHF21A, PI4KB, PIBF1, PIH1D1, PIN1, PIN4, PIP4P1, PIP5K1A, PKNOX1, PLEKHG2, PLEKHG5, POLE3, POLE4, POLR1F, POLR2G, POLR2H, POLR2I, POLR3GL, POP7, PP2D1, PPA2, PPIB, PPM1G, PPP1R7, PPP4R4, PPTC7, PQBP1, PRDM2, PRDX1, PREPL, PRMT1, PSMA3, PSMA4, PSMA7, PSMB1, PSMB5, PSMB6, PSMC5, PSMC6, PSMD13, PSMD14, PSMD3, PSMD6, PSMD7, PTAR1, PTDSS2, PTN, PTPRA, PTRH2, PTRHD1, PVR, PYM1, R3HDM2, RAB28, RAB35, RAB3C, RALGAPB, RAN, RARS1, RASAL2, RBBP4, RBBP5, RBFA, RBIS, RBM15B, RBM23, RBM8A, RC3H1, RC3H2, RCN1, RCOR1, RDH14, RELCH, REST, RFESD, RFX1, RGP1, RHNO1, RIDA, RIOX2, RLF, RNASE4, RNASEL, RNF103, RNF111, RNF44, ROMO1, RPA3, RPH3AL, RPIA, RPL10A, RPL13A, RPL15, RPL19, RPL22L1, RPL24, RPL26, RPL27, RPL27A, RPL3, RPL32, RPL36A-HNRNPH2, RPL7A, RPN1, RPRD2, RPS11, RPS12, RPS16, RPS17, RPS18, RPS19BP1, RPS23, RPS25, RPS27A, RPS27L, RPS3, RPS3A, RSL24D1, RSRC1, RWDD1, SACM1L, SAMD4A, SARNP, SCCPDH, SCUBE2, SEC16A, SEPHS2, SERGEF, SERPINB6, SF3B4, SF3B5, SF3B6, SFR1, SFSWAP, SIK3, SLBP, SLC12A3, SLC22A5, SLC23A1, SLC25A12, SLC25A32, SLC30A6, SLC44A3, SLC50A1, SMG7, SMG9, SMIM26, SNRPF, SNRPN, SNX2, SNX5, SON, SPEN, SPINT2, SPIRE2, SPMIP6, SPRING1, SPTY2D1, SRSF9, SS18, SSBP1, SSC5D, STK16, STK35, STMN2, STX5, STX8, SUCLA2, SURF1, SYCE1L, SYNRG, SZRD1, TADA3, TAOK1, TBC1D5, TBL3, TCF25, TEC, TET3, TG, THBS3, THNSL2, THRAP3, TIGD7, TMEM138, TMEM147, TMEM181, TMEM63B, TMEM65, TNKS, TNRC6B, TOMM40, TOMM7, TP53, TRAPPC2L, TRIM24, TRMT10A, TRMT112, TRPS1, TSHZ2, TTLL5, TUBA1A, TUBE1, TUBGCP4, TUSC2, TXNDC9, TYW3, UAP1, UBE4A, UBN2, UBP1, UBQLN2, UBR4, UBR5, UBXN4, UBXN7, UCHL3, UGGT1, UNC119B, UPF1, USF3, USP24, UTP11, VARS1, VDAC2, WASF2, WASHC3, WDR27, WDR70, WDR86, WIPF2, XRCC5, XRN1, XRN2, YIPF1, YJU2B, YTHDC1, ZBTB20, ZCCHC3, ZDHHC5, ZHX1, ZMAT1, ZMPSTE24, ZNF135, ZNF239, ZNF277, ZNF282, ZNF32, ZNF408, ZNF428, ZNF518B, ZNF687, ZNF79, ZNHIT1, ZNHIT3, ZSWIM8

Column: mmc6.xlsx-TableS5-Unnamed_50
Caption: with increased granularity. We performed MEGENA on the transcriptomic data corresponding to each sex (**Tables S5**)  Table S5. Female ferrets: MEGENA network module composition, related to Figure 4
Genes (23): AQP10, CBFA2T2, CCND1, CDK19, CNNM2, CYB5R5, DBF4B, DISP2, FKTN, FZD2, KCNJ13, MLST8, NUDT17, PODN, RBL2, SDC1, SMPDL3B, SP7, TET1, WDR73, XRCC4, ZBTB3, ZNF169

Column: mmc6.xlsx-TableS5-Unnamed_51
Caption: with increased granularity. We performed MEGENA on the transcriptomic data corresponding to each sex (**Tables S5**)  Table S5. Female ferrets: MEGENA network module composition, related to Figure 4
Genes (71): AFF1, ANXA3, AP1G1, ARL5B, ARPC2, ARPC5, BPHL, C4BPB, CCNJ, CD59, CEACAM16, COX6B2, DIAPH2, DTNB, E2F3, EIF4G3, F11R, GAB2, GCA, GNAQ, GSPT2, HPS3, HUS1, ITGAM, KCNE3, KCNMB4, KMT5A, MAN1A2, MAPK14, MARCHF1, MCTP2, MICU1, MORN4, MPZL2, MRPS2, NBR1, NDE1, NOG, NT5C, NUCB2, OCRL, OSCP1, P2RX4, PHACTR1, PIAS1, PLA2G4A, PLAG1, PLEK, PPP1R15B, PRDX6, RAB12, RAB14, RAP2A, RASD1, RNF38, SEC23B, SLAIN1, SLAMF8, SLC22A15, SP1, SYNJ1, TMCO6, TRIP12, TRMT1L, TXLNB, UBE3D, VTI1A, WLS, ZDHHC2, ZMYND19, ZNF304

Column: mmc6.xlsx-TableS5-Unnamed_52
Caption: with increased granularity. We performed MEGENA on the transcriptomic data corresponding to each sex (**Tables S5**)  Table S5. Female ferrets: MEGENA network module composition, related to Figure 4
Genes (20): AMMECR1, BAG2, BRWD3, C1QBP, DHRS3, DUSP28, FBXL20, IVD, L1TD1, LRRC31, MS4A3, NFAT5, PABIR2, PAK5, RPP25L, SAE1, SLC39A5, TPRN, TTL, TUBB

Column: mmc6.xlsx-TableS5-Unnamed_53
Caption: with increased granularity. We performed MEGENA on the transcriptomic data corresponding to each sex (**Tables S5**)  Table S5. Female ferrets: MEGENA network module composition, related to Figure 4
Genes (169): AAR2, ACTL7B, AFG2B, AFTPH, AGBL2, AGFG1, ALDH18A1, ANKRD50, AP5S1, APEH, ARHGEF17, ARL10, ATF6B, ATP6V1D, AZGP1, AZIN1, BACH1, BCL10, BRI3, C21orf58, CABIN1, CAMK2B, CATSPER2, CC2D1B, CCHCR1, CD58, CDH3, CGN, CHTF18, CHURC1-FNTB, CLEC12A, COG5, COQ6, CPEB2, CRK, CSGALNACT2, CTSS, CYB5R4, CYRIA, DAAM2, DERL1, DGCR8, DHX35, DIS3L2, DMAP1, DNMT3A, DUSP4, DYRK2, EEIG1, EEIG2, EHMT2, EIF2D, EIF4EBP1, EPS15, FBXL5, FCHO2, FGD1, FGFR4, GDI2, GGH, GLRX, GLT8D2, GPATCH1, GPD1, GPR141, GRM2, HADHA, HAUS7, HDAC7, HGSNAT, ID2, IGSF6, IL27RA, IL34, IMPA2, INTS1, IRAK3, ITM2B, KIF16B, KLHDC3, L3MBTL2, LACTB, LAMB2, LEPR, LIN37, LRRC71, LY96, LYRM1, LYSMD2, LZTR1, MAB21L3, MAP2K7, MAPRE1, MAPT, MED24, METTL26, METTL9, MMS19, MTMR1, MYORG, NAMPT, NFKBIZ, NONO, NOP14, NVL, OGG1, OSBPL7, OSGIN2, PALM3, PCOLCE, PIAS3, PICALM, PLEKHA7, PNPLA7, PNPO, PPHLN1, PPP5C, PRUNE1, RAB8B, RABGGTA, RALB, RAP2C, RB1CC1, RBM47, RBPMS, RCCD1, RCE1, RDX, RGS17, RNF146, RPS6KC1, RRAGC, RTL6, SAR1B, SERINC4, SFI1, SKAP2, SLC25A42, SLC31A2, SLC35A5, SMS, SNX10, SPATA21, SPOPL, STK17B, TARS2, TBC1D23, TESK1, TMEM120B, TMEM219, TMEM50B, TMEM87A, TMEM9, TMUB1, TRMT44, TSHZ1, TTC39B, TXLNA, TXN, TXNRD2, UBE2D1, VARS2, WDFY2, WTAP, ZFP28, ZMYND11, ZNF620, ZNF76, ZSCAN25

Column: mmc6.xlsx-TableS5-Unnamed_54
Caption: with increased granularity. We performed MEGENA on the transcriptomic data corresponding to each sex (**Tables S5**)  Table S5. Female ferrets: MEGENA network module composition, related to Figure 4
Genes (74): ACTR3, ANAPC2, ANKRD24, AOPEP, ARFIP1, ARL5A, BPIFB3, BTBD1, C14orf93, CAPZA1, CEP250, CGREF1, CNOT12, CSNK1A1, CTU2, CUL3, CUL7, CWC15, CWC22, DCHS1, DNAJC11, GOLPH3, GTF3C1, IFFO1, IKBKE, INTS6, IQCN, ITPRIPL1, JAK3, KRI1, LXN, MED6, MKKS, MTG2, MYH7B, MYO19, NOC2L, NRDC, PAFAH1B2, PHF12, PHYKPL, PKIG, PKP3, PLXNB2, PMPCA, PPM1D, PPP2R5E, PRR36, QTMAN, RAB18, RAB5A, RABEP1, RABIF, RAD21, RAD23B, RALGDS, RAP1GDS1, RETREG3, RXRB, SH2D1B, SLC26A1, SLC30A7, SLU7, SNX16, SRRT, STK17A, TANK, TGIF1, TMED7, TMEM267, TRMT2A, UBE2J2, ZC2HC1A, ZNF837

Column: mmc6.xlsx-TableS5-Unnamed_55
Caption: with increased granularity. We performed MEGENA on the transcriptomic data corresponding to each sex (**Tables S5**)  Table S5. Female ferrets: MEGENA network module composition, related to Figure 4
Genes (42): AHCY, AK7, ANXA6, ATP6AP2, C12orf43, CARM1, CCDC157, COQ4, DCTN1, FRMPD4, GRAPL, ICAM2, IL32, IMP4, INTS15, KCNN4, KIF1C, MCM7, NPHP4, ORAI1, PACSIN1, PIM2, POLG, PRPF19, RANGAP1, RASSF7, RHPN2, RPUSD1, RUVBL2, SCML4, SEPTIN6, SPTBN1, SUN2, TBC1D22B, TEF, TIPIN, TNK2, TXNDC15, ZBTB12, ZC3H7B, ZNF205, ZSCAN10

Column: mmc6.xlsx-TableS5-Unnamed_56
Caption: with increased granularity. We performed MEGENA on the transcriptomic data corresponding to each sex (**Tables S5**)  Table S5. Female ferrets: MEGENA network module composition, related to Figure 4
Genes (90): ABCF3, ACCS, ACRBP, ADCY3, ADNP2, ANKLE2, ANKS3, ATP8B2, BCAS2, BEND3, C5orf34, CABYR, CDK10, CDK16, CDK5RAP2, CLK2, CLP1, CPLANE2, CYRIB, DMAC2, DNAJC15, DVL2, ERGIC2, FHIP2B, FOXRED1, FRG1, GATB, GEMIN4, GLIPR1, GOLPH3L, GPKOW, GRIK5, GTF2E2, HACD1, IRGQ, JADE1, KDM5B, LNX2, LSM6, MAB21L1, MADD, MAVS, MMADHC, MYO1C, NUP85, OSTC, PAXIP1, PBDC1, PC, PGAP3, PIGS, PKD2L1, PLA2G6, PLXNB1, POGLUT3, POMT1, POMT2, PPIP5K1, PSMA6, RAB1A, RAD9A, S1PR1, SAP30, SARAF, SELE, SH3BGRL, SKIC2, SLC31A1, SMNDC1, STS, SV2A, SYT17, TIE1, TM2D2, TM9SF2, TMEM128, TMEM50A, TMX1, TOR2A, TRIP13, TULP3, USP46, VANGL2, VPS16, WDR37, YAP1, ZNF3, ZNF500, ZNF584, ZNF875
